Paper: PMC12568530
Source: Rummagene, which extracts columns of genes from supplementary tables. Genes are given as human symbols even where the study used another organism, and not in the table's order.

Column: MBO3-14-e70100.nxml-Table_1-Gene
Genes (8): ATG7, DGAT2, FAS, GAPDH, LAMP2, MAP1LC3A, PLIN2, SREBF1
